Paper: PMC10910400
Source: Rummagene, which extracts columns of genes from supplementary tables. Genes are given as human symbols even where the study used another organism, and not in the table's order.

Column: Beilstein_J_Org_Chem-20-479-s002.pdf-9-Unnamed_0
Genes (9): C12orf57, C2, C3, C4A, C5, C6, C7, C9, SUPT20H
